Paper: PMC3928323
Gene lists read by software from the paper's tables and supplementary files (Rummagene). Names were converted to human gene symbols, whatever the organism studied; row order is not kept.

Column: 1471-2407-14-80.nxml--mRNA_targets
Genes (6): CD274, CDH1, ERBB3, NTRK3, TGFB2, VIM
